Source: Rummagene, which extracts columns of genes from supplementary tables. Genes are given as human symbols even where the study used another organism, and not in the table's order.

Genes (20): AIFM1, AIFM3, ATG3, ATG5, ATG7, BECN1, BNIP3L, DRAM1, DRAM2, GPX1, GSS, MAP1LC3A, MAP1LC3B, MTOR, SQSTM1, TGFB1, TLR9, UBQLN1, ULK1, ULK2
Column: 41467_2025_64095_MOESM1_ESM.pdf-1-HSP60

Genes (27): BAK1, BAX, BCL2, BEST1, CASP3, CASP8, CFH, CIDEA, DFFA, DIABLO, FAS, FGF2, HIF1A, ICAM1, IL10, MMP2, MMP9, NGFR, NOS1, NOS3, RIPK1, RPE65, TGFA, TIMP1, TLR3, TNF, VEGFA
Column: 41467_2025_64095_MOESM1_ESM.pdf-2-APAF1

Genes (25): AQP1, AQP2, AQP3, ATF4, CXCL8, CXCR4, EGF, GDNF, GFAP, IL12RB1, IL17A, IL18, IL1A, IL6, MITF, MMP1, MMP3, NFE2L2, PCNA, PTEN, SERPINE1, SERPINF1, TIMP3, TLR1, TLR2
Column: 41467_2025_64095_MOESM1_ESM.pdf-3-TLR4

Genes (77): AIFM1, AIFM3, APAF1, AQP1, AQP2, AQP3, ATF4, ATG3, ATG5, ATG7, BAK1, BAX, BCL2, BECN1, BEST1, CASP3, CASP8, CFH, CIDEA, CRYAB, CXCL8, CXCR4, DFFA, DIABLO, DRAM1, DRAM2, EGF, FAS, FGF2, GDNF, GFAP, GPX1, GSS, HIF1A, HSF1, HSF2, HSPA1A, HSPD1, ICAM1, IL10, IL12RB1, IL17A, IL18, IL1A, IL6, MAP1LC3A, MAP1LC3B, MITF, MMP1, MMP2, MMP3, MMP9, MTOR, NGF, NOS1, NOS3, PCNA, PTEN, RIPK1, RPE65, SERPINE1, SERPINF1, SQSTM1, TGFA, TGFB1, TIMP1, TIMP3, TLR1, TLR2, TLR3, TLR4, TLR9, TNF, UBQLN1, ULK1, ULK2, VEGFA
Column: 41467_2025_64095_MOESM4_ESM.xlsx-Figure_3a-Label; 41467_2025_64095_MOESM4_ESM.xlsx-Figure_3b-Label

Genes (21): ATG5, ATG7, BCL2, BECN1, BEST1, CXCL8, FAS, GPX1, HIF1A, HSF1, HSF2, HSPA1A, IL12RB1, IL18, IL6, MAP1LC3B, TLR3, TNF, ULK1, ULK2, VEGFA
Column: 41467_2025_64095_MOESM4_ESM.xlsx-Figure_3a-Label_3

Genes (27): AIFM1, AIFM3, AQP1, AQP2, AQP3, BAK1, CFH, CIDEA, CRYAB, HSPD1, ICAM1, IL17A, IL1A, MAP1LC3A, MITF, MMP1, MMP2, MMP9, MTOR, NOS3, RIPK1, SERPINF1, TGFA, TGFB1, TIMP1, TLR1, TLR4
Column: 41467_2025_64095_MOESM4_ESM.xlsx-Figure_3a-Label_5

Genes (23): APAF1, ATF4, ATG3, BAX, CASP3, CASP8, DFFA, DRAM1, DRAM2, EGF, GDNF, GFAP, GSS, IL10, NGF, NOS1, PCNA, PTEN, SERPINE1, SQSTM1, TIMP3, TLR2, TLR9
Column: 41467_2025_64095_MOESM4_ESM.xlsx-Figure_3a-Label_6

Genes (6): AQP3, DRAM1, HSPD1, IL1A, MMP3, TGFB1
Column: 41467_2025_64095_MOESM4_ESM.xlsx-Figure_3b-Label_1

Genes (11): ATG5, ATG7, CFH, GPX1, HSF1, HSF2, HSPA1A, IL12RB1, MAP1LC3B, MITF, ULK2
Column: 41467_2025_64095_MOESM4_ESM.xlsx-Figure_3b-Label_3

Genes (8): AQP2, ATF4, GFAP, IL17A, NGF, SQSTM1, TLR3, UBQLN1
Column: 41467_2025_64095_MOESM4_ESM.xlsx-Figure_3b-Label_4

Genes (35): AIFM3, AQP1, ATG3, BAK1, BECN1, BEST1, CASP8, CIDEA, CRYAB, CXCL8, CXCR4, DFFA, FAS, FGF2, GDNF, GSS, ICAM1, MAP1LC3A, MMP1, MMP2, MMP9, MTOR, NOS1, PCNA, RIPK1, RPE65, SERPINF1, TGFA, TIMP1, TIMP3, TLR2, TLR4, TLR9, ULK1, VEGFA
Column: 41467_2025_64095_MOESM4_ESM.xlsx-Figure_3b-Label_5

Genes (16): AIFM1, APAF1, BAX, BCL2, CASP3, DRAM2, EGF, HIF1A, IL10, IL18, IL6, NOS3, PTEN, SERPINE1, TLR1, TNF
Column: 41467_2025_64095_MOESM4_ESM.xlsx-Figure_3b-Label_6

Genes (79): AIFM1, AIFM3, APAF1, AQP1, AQP2, AQP3, ATF4, ATG3, ATG5, ATG7, BAK1, BAX, BCL2, BECN1, BEST1, BNIP3L, CASP3, CASP8, CFH, CIDEA, CRYAB, CXCL8, CXCR4, DFFA, DIABLO, DRAM1, DRAM2, EGF, FAS, FGF2, GDNF, GFAP, GPX1, GSS, HIF1A, HSF1, HSF2, HSPA1A, HSPD1, ICAM1, IL10, IL12RB1, IL17A, IL18, IL1A, IL6, MAP1LC3A, MAP1LC3B, MITF, MMP1, MMP2, MMP3, MMP9, MTOR, NFE2L2, NGFR, NOS1, NOS3, PCNA, PTEN, RIPK1, RPE65, SERPINE1, SERPINF1, SQSTM1, TGFA, TGFB1, TIMP1, TIMP3, TLR1, TLR2, TLR3, TLR4, TLR9, TNF, UBQLN1, ULK1, ULK2, VEGFA
Column: 41467_2025_64095_MOESM4_ESM.xlsx-Suppl_Table_S1-Symbol

Paper: PMC12572393
